Paper: PMC2984609
Source: Rummagene, which extracts columns of genes from supplementary tables. Genes are given as human symbols even where the study used another organism, and not in the table's order.

Column: aging-02-612.nxml--Closest_gene
Caption: slope are highly statistically significant. The estimated dependence of life span on genes explains **1**  Summary characteristics of the 39 SNPs revealed in the study and gene/protein functions for closest genes (known or suggested)RP11-433J20.2HNF1A (TCF1)GPR133ZNF516SLC38A10TRPM3CDH4AC117500.2AC016582.2AKR1B15NTHL1COL5A1AL365229.1AC011747.3SDAD1RP11-388D4.1C14orf102RP11-24C3.2AL109920.3STK24ABCC4DACH1CARSC7orf50GABRB3PRR18MAD1L1PCDH20NRXN1AC000050.2RAC2TBC1D22ARP11-1244E8.1WDR72FOXG1TGFARP11-138I17.1SVEP1NCAM2
Genes (27): SVEP1, SDAD1, NCAM2, CARS1, TRPM3, COL5A1, MAD1L1, ADGRD1, NRXN1, TBC1D22A, CDH4, WDR72, TGFA, CHLSN, PCDH20, AKR1B15, GABRB3, ZNF516, STK24, DACH1, NRDE2, SLC38A10, ABCC4, FOXG1, PRR18, RAC2, NTHL1
